Source: Rummagene, which extracts columns of genes from supplementary tables. Genes are given as human symbols even where the study used another organism, and not in the table's order.

Genes (44): BCL6 GATA3 TPSB2 CD19 KIR3DL2 IFNG STAT4 STAT5B CD1C STAT3 IL21 IL13 KIR3DL1 STAT5A CD163 STAT6 MS4A4A VSIG4 MS4A2 HDC CD8A CPA3 CD8B CEACAM8 IL17A CCR7 FOXP3 IRF5 TBX21 KIR3DL3 ITGAM KIR2DS4 NRP1 PTGS2 ITGAX STAT1 NOS2 CCR8 TGFB1 CD2 CD3D CD3E TPSAB1 CD79A
Column: fonc-13-1098357.nxml--Gene_marker
Caption: concrete immune markers and MTHFD2 was evaluated using the TIMER and TCGA databases ( **Table 1**)  Correlation analysis between MTHFD2 and immune biomarkers by TIMER and TCGA databasesPuritypCD19CD79AIFNGSTAT1STAT4TBX21GATA3STAT6STAT5AIL13CD8ACD8BCD3DCD3ECD2PTGS2IRF5NOS2MS4A4AVSIG4CD163ITGAXNRP1CD1CKIR2DS4KIR3DL3KIR3DL2KIR3DL1CCR7ITGAMCEACAM8BCL6IL21STAT3IL17AFOXP3CCR8STAT5BTGFB1TPSB2TPSAB1CPA3MS4A2HDC

Paper: PMC9885267
